Paper: PMC4958965 (part 2 of 6)
Source: Rummagene, which extracts columns of genes from supplementary tables. Genes are given as human symbols even where the study used another organism, and not in the table's order.

Column: srep30281-s11.xls-A3YvsF90-TargetGene
Caption: Supplementary Table S10
Genes (1799): A1BG, AAAS, AAMDC, AAMP, AANAT, AARS1, AARSD1, ABCA3, ABCA6, ABCB8, ABCB9, ABCC8, ABCF2, ABCG4, ABHD11, ABHD12, ABHD14A, ABL1, ABTB3, ACAA1, ACAD8, ACADS, ACADVL, ACAP1, ACBD5, ACCS, ACKR1, ACKR3, ACO2, ACOT13, ACOX1, ACTA1, ACTG2, ACTL6B, ACTL7B, ACTN3, ACTN4, ACTR3B, ACY1, ADA, ADCK5, ADCY9, ADD2, ADM5, ADPGK, ADPRHL1, ADRA2A, ADRM1, ADSS1, AFG3L2, AGBL5, AGER, AGPAT2, AHSA1, AHSP, AIFM1, AIFM2, AIPL1, AJAP1, AJUBA, AK8, AKR1A1, AKT3, ALDH1A3, ALDOA, ALDOC, ALG3, ALOX12B, ALS2CL, ALX3, AMBP, AMER1, ANAPC11, ANAPC15, ANGPTL6, ANKZF1, ANO10, ANXA13, ANXA2, AP1M1, AP1S1, AP2A1, AP2A2, AP2S1, AP3B2, AP4E1, APBA3, APLP1, APOA2, APOA4, APOC2, APRT, APTX, AQP4, AQP7, ARAP3, ARFGAP2, ARHGAP10, ARHGAP22, ARHGAP35, ARHGDIG, ARHGEF1, ARHGEF17, ARHGEF37, ARHGEF40, ARID1B, ARL6IP4, ARMC5, ARPC1B, ARR3, ARSL, ASAP2, ASB13, ASCC2, ASIC2, ASIP, ASPHD1, ASPSCR1, ASS1, ATG13, ATG14, ATP13A1, ATP13A2, ATP1A1, ATP1B2, ATP2C2, ATP5F1D, ATP5MC1, ATP5MC2, ATP5ME, ATP5PD, ATP6V1F, ATP7A, ATP8B4, ATP9B, ATXN2, ATXN7L2, AUP1, AURKA, AURKAIP1, AURKB, AURKC, AVL9, B3GALT6, B3GLCT, B4GALT5, B4GALT7, BAD, BAG5, BAG6, BANF1, BATF, BATF3, BAX, BBS1, BBX, BCAN, BCAP31, BCAR1, BCAT2, BCL2L11, BCL2L12, BCL7A, BCL7C, BCL9L, BCO1, BCORL1, BDH1, BDH2, BEST4, BFAR, BGLAP, BIK, BIN3, BIVM, BLK, BLVRB, BMP4, BOLA2B, BOP1, BORCS5, BPHL, BPIFA1, BPIFC, BRCA1, BRD8, BRI3, BRI3BP, BRS3, BSCL2, BSG, BTBD2, BUD13, C1QA, C1QC, C1QTNF1, C1QTNF12, C1QTNF5, C2, CA11, CA14, CA4, CACNA1D, CACNB3, CACNG2, CACTIN, CACUL1, CADM3, CALY, CAMK1, CAMK1D, CAMKV, CAMSAP3, CAPG, CAPZB, CARD11, CARD14, CARHSP1, CARM1, CAV3, CAVIN3, CBLC, CBLN3, CBLN4, CBX4, CCDC106, CCDC12, CCDC124, CCDC167, CCDC22, CCDC42, CCDC70, CCDC8, CCDC85B, CCDC86, CCL2, CCL23, CCL28, CCL5, CCL7, CCND1, CCNO, CCR6, CCS, CCT7, CD247, CD248, CD300A, CD63, CDC123, CDC20B, CDC25A, CDC37, CDC42, CDCA3, CDCA4, CDHR1, CDHR5, CDIP1, CDK6, CDKL2, CDPF1, CDSN, CEBPB, CEL, CELA1, CENPM, CENPT, CEP104, CEP85L, CEP89, CEP95, CERS4, CFAP263, CFAP45, CFB, CFD, CFLAR, CGN, CGREF1, CHAF1A, CHAT, CHCHD10, CHCHD5, CHD3, CHI3L1, CHKA, CHKB, CHMP2A, CHMP4A, CHPF, CHPF2, CHRM4, CHST14, CHST15, CHST8, CIAO2B, CIAO3, CIB4, CIITA, CIMIP4, CINP, CISD3, CKM, CKMT1B, CLASRP, CLCF1, CLCN1, CLCN6, CLDN12, CLEC3B, CLEC4G, CLK3, CLPB, CLPP, CLPS, CLPTM1L, CLRN2, CLSTN2, CLTA, CLTB, CNFN, CNN1, CNN2, CNNM4, CNPY4, CNTD1, COBL, COG4, COL12A1, COL18A1, COL1A1, COL4A2, COL4A6, COL5A1, COL7A1, COL8A2, COL9A1, COLGALT1, COMMD1, COMMD5, COMMD7, COPE, COPRS, COPS7A, COPZ2, COQ8B, CORO1A, CORO1B, CORO2B, CORO7, CPA1, CPA4, CPA5, CPNE1, CPNE6, CPNE7, CPNE9, CPTP, CPXM1, CPZ, CRADD, CRAT, CREB3L2, CRELD2, CROCC, CRTC2, CRYAB, CRYBB2, CRYBB3, CRYL1, CSDC2, CSF2, CSF2RA, CSK, CSNK1G2, CST6, CSTB, CTNNBIP1, CTNNBL1, CTRC, CTSA, CTU2, CUL4A, CXCL12, CXCL16, CXCR2, CXCR5, CYP11A1, CYP17A1, CYP24A1, CYP2A6, CYP2E1, CYTH2, D2HGDH, DAPK1, DAPK3, DBX1, DCAF11, DCAF4, DCAF8, DCDC2B, DCTPP1, DCUN1D4, DDA1, DDIT3, DDR2, DDX39A, DDX49, DDX50, DDX51, DEAF1, DEF6, DEFB119, DET1, DHDH, DHPS, DHRS12, DHRS7B, DHRS7C, DHX33, DHX34, DHX35, DHX58, DIRAS1, DKC1, DKKL1, DLG4, DLG5, DMAP1, DMRTC2, DMTN, DNAAF1, DNAAF5, DNAH9, DNAI1, DNAI2, DNAJB13, DNAJB5, DNAJC17, DNAJC18, DNAJC3, DNAJC5, DNAJC7, DNAL4, DNASE1L1, DNMT1, DOCK6, DPAGT1, DPCD, DPEP1, DPH1, DPP3, DPYSL5, DRC10, DRC3, DRD2, DRP2, DTX1, DTX3, DTYMK, DUS1L, DUS2, DUSP23, DUSP3, DUSP9, DYDC1, DYM, DYNLRB1, DYNLT1, DYNLT2, E4F1, ECE2, ECEL1, ECHDC3, ECI2, EDARADD, EEF1A2, EEF1AKMT1, EEF1D, EEF2, EFHB, EFHD2, EFNA5, EFNB2, EFR3B, EFTUD2, EGFL7, EHD1, EHMT2, EIF3D, EIF3G, EIF3I, EIF4A3, EIF4EBP1, EIF4G1, ELMO2, ELMO3, ELOF1, ELOVL3, ELP5, ELP6, EMC9, EME1, EMILIN1, EMILIN2, EML3, EMP1, ENO1, ENSA, ENTPD6, EOMES, EPHB1, EPHB2, EPHB4, EPHX1, ERAL1, ERBB2, ERBB4, ERC1, ERI3, ESPN, ESRRA, ESYT1, ETFB, ETFBKMT, ETV2, ETV3, EVC, EVC2, EVI5L, EXOC7, EXOSC4, EXOSC6, EXTL3, F2RL3, FABP12, FABP3, FABP6, FADS2, FADS3, FADS6, FAH, FAIM2, FAM167B, FAM177B, FAM180B, FAM228A, FAM43A, FANK1, FARP1, FARSA, FASN, FASTK, FAT2, FBL, FBXL6, FBXO2, FBXO24, FBXO6, FBXW2, FCGR1A, FCHO1, FDPS, FER1L6, FES, FGF8, FHL2, FHL5, FIBP, FIS1, FKBP2, FKBP4, FKBP8, FLAD1, FLT4, FLYWCH2, FMNL1, FN3K, FNDC5, FNDC8, FOXRED1, FOXRED2, FOXS1, FPGS, FRMD5, FRMPD4, FRS3, FSHB, FTL, FTO, FURIN, FUS, FXYD1, FXYD3, FXYD4, FZD5, G6PC2, G6PD, GABARAP, GABRD, GADD45B, GADD45G, GADL1, GALNT12, GALT, GAS2L1, GAST, GATA5, GBX2, GCAT, GCN1, GDF2, GDF5, GEMIN4, GET3, GFER, GFI1, GFOD1, GFRA2, GGCX, GHRHR, GHRL, GIGYF1, GIP, GIPC1, GIT1, GJB2, GJD2, GKN2, GLB1L, GLI4, GLIS3, GLRA1, GLRA2, GLT6D1, GLYAT, GMEB1, GMPPA, GMPPB, GNA13, GNA15, GNAT3, GNG13, GNG7, GNL1, GNMT, GPBAR1, GPLD1, GPR107, GPR132, GPR137, GPR162, GPR173, GPR61, GPRC5D, GPS1, GPS2, GPX1, GPX2, GRAMD1A, GRHL2, GRHL3, GRHPR, GRK2, GRK5, GRK6, GRPR, GSDMA, GSG1L, GSN, GSTK1, GSTP1, GSTZ1, GTF2H4, GTF3C5, GTSF1, GUCA1B, GUK1, HAAO, HAGH, HAGHL, HAND1, HAND2, HAS3, HAUS4, HAUS8, HAX1, HBQ1, HDAC5, HDAC7, HDC, HDLBP, HDX, HECTD3, HELT, HEPACAM, HEPH, HEXD, HHATL, HIGD1B, HINT2, HIP1, HIRIP3, HK3, HMBS, HMG20B, HMGA1, HNF1B, HOXA6, HOXB1, HOXC6, HP, HPD, HPX, HRC, HSBP1, HSD17B10, HSD17B8, HSF4, HSH2D, HSP90AB1, HSP90B1, HSPB1, HTR1A, HTR4, HTRA3, HUS1, HYAL2, ICAM1, ICOSLG, ID1, IDH2, IDH3G, IER3, IER5, IER5L, IFI44L, IFI6, IGF2BP1, IGFBP2, IGFBP5, IGSF21, IGSF8, IKBKE, IL15RA, IL16, IL22RA1, IL23A, IL25, IL2RB, IL3, IL36RN, IL38, ILK, ILKAP, IMPA2, INF2, ING1, ING3, INHA, INHBA, INKA1, INO80, INPP1, INPPL1, INTS10, INTS11, INTS3, IP6K1, IP6K2, IPO4, IQCF2, IQCF6, IRF1, IRS1, ISY1, ITFG2, ITGA2, ITGA2B, ITGA3, ITGAD, ITGB2, ITGB5, ITGB7, ITIH1, ITLN1, ITPKB, ITPRIP, IYD, JAML, JUNB, KANSL1L, KANSL3, KAT6B, KAT8, KATNB1, KAZN, KCNA5, KCNB2, KCND3, KCNF1, KCNIP1, KCNIP2, KCNJ10, KCNJ12, KCNJ5, KCNK6, KCNN1, KCTD16, KCTD18, KCTD7, KDM5C, KHK, KHNYN, KIAA0319L, KIAA0753, KIAA0930, KIF15, KIF1C, KIFC1, KLC1, KLC4, KLF13, KLHDC8B, KLHL21, KLHL25, KLHL42, KLHL6, KLK5, KLK8, KRABD2, KRT13, KRT14, KRT18, KRT19, KRT38, KRT7, KRT72, KRT80, KRTDAP, KYAT1, L1CAM, LAMA4, LARP6, LBR, LCMT1, LCN2, LCP1, LDB1, LEFTY2, LENEP, LGALS2, LGALS3BP, LGALS4, LGALS7, LGALS7B, LGALS9, LGI4, LHB, LHFPL5, LHPP, LHX4, LIM2, LIMD2, LIMK2, LIMS2, LIN37, LINGO2, LIX1, LLGL1, LMAN2L, LMBR1L, LMLN, LONP1, LPAR3, LPCAT3, LPIN1, LPL, LPXN, LRCH3, LRFN3, LRP1, LRRC23, LRRC36, LRRC45, LRRC46, LRRC47, LRRC8A, LSP1, LSS, LST1, LTB, LTB4R, LY6G6C, LY6G6D, LY6H, LYNX1, LYPD4, LYPD5, LYPLA2, LYRM4, LYZL1, MAB21L2, MACC1, MAD2L2, MAF1, MAN2C1, MANEAL, MAP2K2, MAP2K3, MAP3K14, MAP3K4, MAP3K6, MAP4, MAPK1, MAPK13, MAPK8IP2, MAPKAP1, MARK2, MAST1, MAST4, MATCAP1, MBP, MCAT, MCM2, MCM3, MCOLN3, MCRS1, MDFI, MDK, MDM2, MEAF6, MECR, MED10, MED11, MED24, MEF2D, MEGF8, MEGF9, MEIS3, MEN1, METTL13, METTL25B, METTL27, MFGE8, MFHAS1, MFSD11, MFSD12, MGAT4B, MGAT5, MGAT5B, MGST3, MICAL1, MICAL2, MICALL1, MIGA2, MITD1, MKRN1, MKRN2, MLF2, MMAB, MMP11, MMP15, MMP23B, MOB3A, MON1A, MORN3, MORN5, MOSPD3, MOV10, MPL, MPP3, MPRIP, MRGBP, MRGPRF, MRI1, MROH7, MRPL11, MRPL12, MRPL15, MRPL22, MRPL27, MRPL28, MRPL37, MRPL38, MRPL39, MRPL41, MRPL54, MRPL55, MRPS5, MSTO1, MT1A, MTCP1, MTERF2, MTG1, MTHFR, MTMR3, MTNR1A, MTOR, MTUS2, MUC12, MUSTN1, MVB12B, MVD, MX1, MX2, MXD3, MXRA7, MYBBP1A, MYBL2, MYBPC2, MYBPH, MYF6, MYH9, MYL3, MYL4, MYL6B, MYL7, MYO10, MYO18B, MYO1C, MYO1E, MYO1G, MYOC, MYOM1, MZB1, NAA38, NAALADL1, NAPA, NAV2, NAV3, NBAS, NBEAL2, NCF1, NCF4, NCK2, NCMAP, NCOA3, NCR3, NDST1, NDST3, NDUFA10, NDUFA11, NDUFA13, NDUFA3, NDUFA7, NDUFA8, NDUFA9, NDUFB11, NDUFB7, NDUFS7, NEB, NEDD8, NELFB, NEURL4, NF2, NFE2, NFE2L1, NFIX, NHP2, NIBAN1, NIBAN2, NINJ2, NKG7, NLE1, NLGN3, NME3, NME6, NMRK2, NOB1, NOC2L, NONO, NOP14, NOP2, NOP56, NOS1AP, NOTCH1, NPFF, NPM2, NPR2, NPY, NR1H2, NR1I3, NR2F6, NRAP, NSMCE3, NSUN7, NT5C, NT5DC2, NTAN1, NTMT2, NTSR2, NUCB1, NUDC, NUDT16L1, NUDT22, NUFIP2, NUMA1, NUMBL, NUP188, NXPH3, NXT1, OAZ3, OCEL1, ODAD3, OGFOD2, OGFR, OLFM1, ONECUT1, OPN1LW, OPN1SW, OPRL1, OTOS, OXT, P2RX1, P2RX4, P3H3, PABPC1L2A, PACRG, PACS1, PACSIN3, PADI3, PAIP2B, PAK1IP1, PAK5, PALM2AKAP2, PAM16, PANK4, PARD6A, PARS2, PATE1, PC, PCBP3, PCED1A, PCGF1, PCOLCE, PCSK1N, PCYOX1L, PCYT1A, PDCD11, PDE1A, PDE4C, PDE6H, PDE9A, PDF, PDGFC, PDGFRB, PDIA3, PDXK, PDZK1IP1, PEBP4, PER1, PET100, PEX11A, PFDN5, PFKP, PFN3, PGBD5, PGC, PGD, PGF, PGLYRP1, PGLYRP3, PGS1, PHACTR2, PHEX, PHF19, PHLDB3, PHYHD1, PICK1, PIDD1, PIEZO1, PIGL, PIK3R2, PIK3R6, PIN1, PIP4K2B, PKIG, PKN1, PLA2G2D, PLA2G4D, PLA2G4E, PLAUR, PLBD2, PLCB3, PLCD1, PLCL1, PLD1, PLD3, PLEC, PLEKHA8, PLEKHD1, PLEKHH1, PLEKHH3, PLIN3, PLOD3, PLPP2, PLPP4, PLVAP, PLXNB1, PMEL, PML, PMM2, POC1A, PODN, PODNL1, POLA2, POLB, POLD2, POLR1B, POLR1C, POLR2F, POP5, POP7, POR, POU2F1, POU3F2, POU4F3, POU6F1, PPIA, PPM1G, PPOX, PPP1R12C, PPP1R14A, PPP1R14D, PPP1R27, PPP1R7, PPY, PRAF2, PRCP, PRDX1, PRDX5, PRELID1, PRELP, PREX1, PRKAA2, PRKCA, PRKCD, PRKCG, PRKCSH, PRKCZ, PRKRIP1, PRMT8, PROC, PRODH2, PRORP, PRPF3, PRPF40B, PRPF6, PRPF8, PRR14, PRR7, PRRC2A, PRRC2B, PSENEN, PSMB2, PSMC1, PSMC3, PSMC4, PSMC5, PSMD11, PSMD2, PSME1, PSMF1, PSTPIP1, PTAFR, PTCHD4, PTGS1, PTOV1, PTPN6, PTPRCAP, PTPRM, PUF60, PWP2, PXMP4, PYCR3, PYGM, RAB11B, RAB11FIP3, RAB15, RAB25, RAB37, RAB38, RAB3A, RAB5C, RAD50, RAD54L2, RALBP1, RALY, RAMP3, RANGAP1, RAPGEF1, RAPGEF3, RASA4, RASEF, RASGRF1, RASSF7, RBM14, RBM6, RBMS2, RBP1, RBP2, RBP5, RCE1, RCVRN, RDX, REEP2, REEP4, REN, RER1, RESP18, RETN, RETREG2, REXO1, REXO2, RFXANK, RHBDF1, RHBDF2, RHBDL1, RHOD, RHPN1, RIC8A, RIMS1, RIMS4, RNASE2, RNASEH2A, RNASEH2C, RNF121, RNF135, RNF167, RNF183, RNF215, RNF220, RNF25, RNF26, RNF5, RPH3AL, RPL10, RPL13, RPL13A, RPL29, RPL30, RPLP0, RPLP1, RPP40, RPS18, RPS19BP1, RPS26, RPS28, RPS8, RPS9, RRBP1, RS1, RSPH10B, RSPH6A, RSPH9, RTKN, RTN2, RUVBL1, RUVBL2, RXFP1, RYR1, S100A1, S100A12, S100A3, S100A4, S100A5, S100A7, S100A8, SAA1, SAMD14, SAMM50, SAPCD1, SAXO4, SBNO2, SBSN, SCAMP1, SCAMP4, SCAP, SCGB3A2, SCN2B, SCNM1, SCRN1, SDC3, SDF2, SDHA, SDHB, SEBOX, SEC13, SEC61A1, SEL1L2, SEMA4B, SERAC1, SERPINA1, SERPINB2, SERPINF2, SERPINH1, SETDB1, SETMAR, SFRP1, SFSWAP, SFTA2, SFTPB, SGCA, SH2D1B, SH2D5, SH3GLB2, SHB, SHC1, SHC3, SHISA3, SHISA4, SIL1, SIPA1, SIVA1, SKIC3, SLA2, SLC13A5, SLC16A13, SLC16A5, SLC16A6, SLC17A8, SLC1A2, SLC1A6, SLC22A16, SLC24A2, SLC24A4, SLC25A14, SLC25A19, SLC25A2, SLC25A22, SLC25A29, SLC25A34, SLC25A41, SLC27A3, SLC27A4, SLC27A5, SLC30A3, SLC34A2, SLC35B3, SLC36A1, SLC36A4, SLC38A12, SLC38A6, SLC3A2, SLC4A2, SLC6A13, SLC6A17, SLC6A2, SLC6A8, SLC7A2, SLC9A1, SLURP1, SMAD3, SMARCD1, SMC1B, SMCP, SMG5, SMG7, SMG9, SMOX, SMPD3, SMPDL3A, SMYD1, SNAI1, SNAPC2, SNCG, SNN, SNRNP25, SNRNP35, SNRPB, SNRPD2, SNX1, SNX16, SNX19, SNX21, SNX33, SNX8, SOBP, SOCS3, SOCS7, SORBS1, SORT1, SOX10, SOX14, SP1, SPAG5, SPAG7, SPATA20, SPATA22, SPATA3, SPECC1, SPHK1, SPI1, SPINK4, SPINK7, SPMAP2, SPNS1, SPP2, SPSB1, SPTLC3, SRA1, SRC, SRI, SRM, SRPK3, SRPRA, SRRM4, SRSF9, SSH3, SSTR2, SSTR5, ST3GAL1, ST3GAL2, ST3GAL3, ST3GAL4, ST6GAL1, ST8SIA3, STAB2, STAM2, STAR, STARD9, STAT5A, STK10, STK11, STK24, STK32B, STMN4, STPG1, STUB1, STX4, STXBP1, STXBP2, STYXL1, SUFU, SULT2B1, SUMF1, SUPT5H, SUPT6H, SUSD3, SWI5, SWSAP1, SYCE3, SYN3, SYT12, TADA3, TAF4B, TANGO6, TARBP2, TBC1D13, TBC1D21, TBCB, TBX4, TBXT, TCEA2, TCF21, TCF25, TCF3, TCF7, TCIRG1, TCN1, TCN2, TDRKH, TEAD4, TECPR1, TECR, TEKT2, TEKT3, TEKT5, TEN1, TESK1, TESPA1, TEX12, TEX261, TFAP2D, TFAP4, TFF1, TFF2, TFIP11, TG, TGM3, TGM6, THADA, THEM5, THOC5, THOP1, THPO, THYN1, TIMM17A, TIMM21, TIMM50, TINAGL1, TK1, TKFC, TLCD1, TLCD3A, TLN2, TLR4, TLR9, TLX2, TM9SF4, TMC4, TMC6, TMC8, TMCO4, TMED1, TMEM106A, TMEM11, TMEM114, TMEM119, TMEM120A, TMEM132A, TMEM160, TMEM176A, TMEM176B, TMEM184B, TMEM205, TMEM208, TMEM219, TMEM229A, TMEM234, TMEM40, TMEM86B, TMEM88, TMEM89, TMEM8B, TMEM9, TMOD4, TMPRSS2, TMUB1, TNFAIP2, TNIP1, TNNC1, TNNI2, TNNI3, TNNT1, TNXB, TOM1, TOMM40, TPGS1, TPM2, TPPP, TPPP2, TPPP3, TRAF3IP3, TRAF7, TRAM2, TRAP1, TRIM11, TRIM28, TRIM3, TRIM56, TRIO, TRMT2A, TRPC7, TRPV2, TRRAP, TSACC, TSC2, TSC22D4, TSEN34, TSEN54, TSGA13, TSPAN33, TSR3, TSSK4, TTC13, TTC3, TTC9, TTI1, TTLL9, TUBA8, TUBB3, TUBB4B, TUBG1, TUBGCP2, TUFM, TULP3, TWIST2, TXLNA, TXNL4A, TYW2, UBA1, UBA7, UBALD2, UBAP2L, UBE2Q1, UBE2T, UBE3B, UBL4A, UBL5, UBL7, UBN1, UBTD1, UBTF, UGT2A1, ULK1, UNC119, UNC93B1, UPB1, UPK1A, UPK3A, URB2, USE1, USHBP1, USP11, USP12, USP2, USP31, USP40, USP5, USP54, UTF1, UTP14A, UXT, VAMP8, VAPB, VARS2, VASH1, VDR, VEGFA, VEGFB, VGLL2, VOPP1, VPREB3, VPS11, VPS16, VPS51, VPS52, VPS8, VSIG2, VSIG4, VTN, VWA1, VWC2L, VWF, WBP2, WDFY1, WDR18, WDR27, WDR38, WDR46, WDR7, WDR77, WDR83, WDR83OS, WFDC2, WFDC3, WFIKKN1, WIPI2, WNT11, WRAP73, WSCD1, WSCD2, WTIP, XAB2, XCR1, XPC, YBEY, YDJC, YIPF1, YOD1, YPEL2, YWHAE, ZAR1L, ZBED4, ZBTB32, ZBTB40, ZBTB45, ZC2HC1B, ZCWPW1, ZFAND2B, ZFP36L1, ZFTRAF1, ZFYVE1, ZFYVE19, ZHX2, ZMIZ1, ZNF142, ZNF18, ZNF202, ZNF311, ZNF335, ZNF395, ZNF512B, ZNF598, ZNF622, ZNF653, ZNF692, ZNF697, ZNF771, ZNF865, ZNHIT1, ZNHIT3, ZPLD1, ZPR1, ZSWIM8, ZYX

Column: srep30281-s11.xls-A3YvsF90-BlastSymbol
Caption: Supplementary Table S10
Genes (2004): A1BG, AAAS, AAMDC, AAMP, AANAT, AARS1, AARSD1, ABCA3, ABCA6, ABCB8, ABCB9, ABCC8, ABCF2, ABCG4, ABHD11, ABHD12, ABHD14A, ABL1, ABTB3, ACAA1, ACAD8, ACAD9, ACADS, ACADVL, ACAP1, ACBD5, ACCS, ACKR1, ACKR3, ACO2, ACOT13, ACOX1, ACR, ACTA1, ACTG2, ACTL6B, ACTL7B, ACTN3, ACTN4, ACTR3B, ACY1, ADA, ADCK5, ADCY10, ADCY9, ADD2, ADM5, ADPGK, ADPRHL1, ADRM1, ADSS1, AFG3L2, AGBL5, AGER, AGPAT2, AHSA1, AHSP, AIFM2, AIPL1, AJAP1, AJUBA, AK8, AKIRIN1, AKR1A1, AKR7A3, AKT3, ALDH1A3, ALDOA, ALDOC, ALG3, ALOX12B, ALOX15, ALS2CL, ALX3, AMBP, AMER1, ANAPC11, ANAPC15, ANG, ANGPTL6, ANK3, ANKRD33B, ANKZF1, ANO10, ANXA13, ANXA2, AP1M1, AP1S1, AP2A1, AP2A2, AP2S1, AP3B2, AP4E1, APBA3, APLP1, APOA2, APOA4, APOC2, APOE, APRT, APTX, AQP4, AQP7, ARAP3, ARFGAP2, ARHGAP10, ARHGAP22, ARHGAP35, ARHGDIG, ARHGEF1, ARHGEF17, ARHGEF37, ARHGEF40, ARID1B, ARL6IP4, ARMC5, ARMH1, ARPC1A, ARPC1B, ARR3, ARSL, ASB13, ASCC2, ASIC2, ASIP, ASPHD1, ASPSCR1, ASS1, ATG101, ATG13, ATG14, ATP13A1, ATP13A2, ATP1A1, ATP1B2, ATP2C2, ATP5F1D, ATP5MC1, ATP5MC2, ATP5ME, ATP5PD, ATP6V1F, ATP7A, ATP8B4, ATP9B, ATXN2, ATXN7L1, ATXN7L2, AUP1, AURKA, AURKAIP1, AURKB, AURKC, AVL9, B3GALT6, B3GLCT, B4GALT5, B4GALT7, BAD, BAG5, BAG6, BANF1, BATF, BATF3, BAX, BBS1, BBX, BCAN, BCAP31, BCAR1, BCAT2, BCL2L11, BCL2L12, BCL7A, BCL7C, BCL9L, BCORL1, BDH1, BDH2, BEST4, BFAR, BGLAP, BICDL1, BICRA, BIN3, BIVM, BLK, BLVRB, BMP4, BOLA2, BOP1, BORCS5, BPHL, BPIFA1, BPIFC, BRCA1, BRD8, BRI3, BRI3BP, BRK1, BRS3, BSCL2, BSG, BTBD2, BUD13, C10orf90, C11orf71, C11orf91, C16orf78, C16orf89, C19orf18, C19orf44, C19orf47, C1QA, C1QC, C1QTNF1, C1QTNF12, C1QTNF5, C1orf116, C1orf122, C1orf162, C1orf35, C2, C20orf144, C2orf81, C3, C3orf18, C6orf136, C6orf89, C8orf58, C9orf43, CA11, CA14, CA4, CACNA1D, CACNB3, CACNG2, CACTIN, CACUL1, CADM3, CALM2, CALY, CAMK1, CAMK1D, CAMKV, CAMP, CAMSAP3, CAPG, CAPZB, CARD11, CARD14, CARD19, CARHSP1, CARM1, CASTOR2, CAV3, CAVIN3, CBLC, CBLN3, CBLN4, CBX4, CCDC106, CCDC12, CCDC124, CCDC167, CCDC181, CCDC22, CCDC42, CCDC70, CCDC8, CCDC85B, CCDC86, CCL23, CCL28, CCL3, CCL3L3, CCL5, CCN1, CCND1, CCNO, CCR6, CCS, CCT7, CD1A, CD247, CD248, CD300A, CD63, CD80, CDC123, CDC20B, CDC25A, CDC37, CDC42, CDCA3, CDCA4, CDHR1, CDHR5, CDIP1, CDK6, CDKL2, CDPF1, CDSN, CEBPB, CEL, CELA1, CENPM, CENPT, CEP104, CEP85L, CEP89, CEP95, CERS4, CFAP263, CFAP276, CFAP45, CFAP68, CFAP90, CFB, CFD, CFDP1, CFLAR, CGN, CGREF1, CHAF1A, CHAT, CHCHD10, CHCHD5, CHD3, CHI3L1, CHKA, CHKB, CHMP2A, CHMP4A, CHPF, CHPF2, CHRM4, CHST14, CHST15, CHST8, CIAO2B, CIAO3, CIB4, CIITA, CIMAP3, CIMIP2C, CIMIP4, CINP, CISD3, CKM, CKMT1A, CLASRP, CLCF1, CLCN1, CLCN6, CLDN12, CLEC2D, CLEC3B, CLEC4G, CLIC6, CLK3, CLPB, CLPP, CLPS, CLPTM1L, CLRN2, CLSTN2, CLTA, CLTB, CLUH, CNFN, CNN1, CNN2, CNNM4, CNPY4, CNTD1, CNTFR, COBL, COG4, COL12A1, COL18A1, COL1A1, COL4A2, COL4A6, COL5A1, COL7A1, COL8A2, COL9A1, COLGALT1, COMMD1, COMMD5, COMMD7, COPE, COPRS, COPS7A, COPZ2, COQ8B, CORO1A, CORO1B, CORO2B, CORO7-PAM16, COX14, COX4I1, COX4I2, COX6B1, COX7A1, CPA1, CPA4, CPA5, CPNE1, CPNE6, CPNE7, CPNE9, CPTP, CPXM1, CPZ, CRADD, CRAT, CREB3L2, CRELD2, CROCC, CRTC2, CRYAB, CRYBB2, CRYBB3, CRYL1, CSDC2, CSF2, CSF2RA, CSK, CSNK1G2, CST6, CSTB, CTNNBIP1, CTNNBL1, CTRC, CTSA, CTSE, CTU2, CUL4A, CXCL12, CXCL16, CXCR2, CXCR5, CYBA, CYP11A1, CYP17A1, CYP24A1, CYP26B1, CYP2A13, CYP2D6, CYP2E1, CYP2F1, CYP3A5, CYP4F22, CYTH2, CZIB, D2HGDH, DAPK1, DAPK3, DBX1, DCAF11, DCAF12L2, DCAF4, DCAF8, DCDC2B, DCTPP1, DCUN1D4, DDA1, DDIT3, DDR2, DDT, DDX39A, DDX49, DDX50, DDX51, DEAF1, DEF6, DEFB119, DEFB123, DEPP1, DERL2, DET1, DHDH, DHPS, DHRS12, DHRS7B, DHRS7C, DHX33, DHX34, DHX35, DHX58, DIRAS1, DKC1, DKKL1, DLG4, DLG5, DMAP1, DMKN, DMRTC2, DMTN, DNAAF1, DNAAF5, DNAH9, DNAI1, DNAI2, DNAJB13, DNAJB5, DNAJC17, DNAJC18, DNAJC3, DNAJC5, DNAJC7, DNAL4, DNASE1L1, DNMT1, DOCK6, DPAGT1, DPCD, DPEP1, DPH1, DPP3, DPYSL5, DRC10, DRC3, DRD2, DRP2, DTX1, DTX3, DTYMK, DUS1L, DUS2, DUSP18, DUSP23, DUSP3, DUSP9, DYDC1, DYM, DYNLRB1, DYNLT1, DYNLT2, E4F1, ECE2, ECEL1, ECHDC3, ECHS1, ECI2, ECRG4, EDARADD, EEF1A2, EEF1AKMT1, EEF1D, EEF2, EFHB, EFHD2, EFNA5, EFNB2, EFR3B, EFTUD2, EGFL7, EHD1, EHMT2, EIF3C, EIF3D, EIF3G, EIF3I, EIF4A3, EIF4E2, EIF4EBP1, EIF4G1, ELMO2, ELMO3, ELOB, ELOF1, ELOVL3, ELP5, ELP6, EMC9, EME1, EMILIN1, EMILIN2, EML3, EMP1, ENO3, ENSA, ENTPD6, EOLA1, EOMES, EPHB1, EPHB2, EPHB4, EPHX1, ERAL1, ERBB2, ERBB4, ERC1, ERI3, ERMARD, ESPN, ESRRA, ESYT1, ETFB, ETFBKMT, ETV2, ETV3, EVC, EVC2, EVI5L, EXOC7, EXOSC4, EXOSC6, EXTL3, F2RL3, FAAH, FABP12, FABP3, FABP6, FADS2, FADS3, FADS6, FAH, FAIM2, FAM167B, FAM174C, FAM177B, FAM180B, FAM228B, FAM229A, FAM25C, FAM43A, FANK1, FARP1, FARSA, FASN, FASTK, FAT2, FBL, FBXL6, FBXO2, FBXO24, FBXO6, FBXW2, FCGR1A, FCHO1, FDPS, FER1L6, FES, FFAR2, FGF8, FGFR1, FHL2, FHL5, FIBP, FIS1, FKBP2, FKBP4, FKBP8, FLAD1, FLT4, FLYWCH2, FMNL2, FN3K, FNDC5, FNDC8, FOLR1, FOXRED1, FOXRED2, FOXS1, FPGS, FRMD5, FRMPD4, FRS3, FSHB, FTL, FTO, FURIN, FUS, FUT2, FUT4, FXYD1, FXYD2, FXYD3, FZD5, G6PC2, G6PD, GABARAP, GABRD, GADD45B, GADD45G, GADL1, GALNT12, GALT, GAMT, GAS2L1, GAST, GATA5, GBX2, GCAT, GCN1, GDF2, GDF5, GEMIN4, GEMIN7, GET3, GFER, GFI1, GFOD1, GFRA2, GGCX, GH1, GHRHR, GHRL, GIGYF1, GIP, GIPC1, GIT1, GJB2, GJD2, GKN2, GLB1L, GLI4, GLIS3, GLRA1, GLRA2, GLT6D1, GLYAT, GMEB1, GMPPA, GMPPB, GNA13, GNA15, GNAT3, GNB1L, GNG13, GNG7, GNL1, GNMT, GON7, GPBAR1, GPLD1, GPR107, GPR132, GPR137, GPR161, GPR162, GPR173, GPR61, GPRC5D, GPS1, GPS2, GPX1, GPX2, GRAMD1A, GRHL2, GRHL3, GRHPR, GRK2, GRK5, GRK6, GRPR, GSDMA, GSG1L, GSN, GSTK1, GSTM1, GSTP1, GSTT1, GSTZ1, GSX2, GTF2H4, GTF2IRD2B, GTF3C5, GTSF1, GUCA1B, GUCA2B, GUK1, GUSB, GZMB, H1-10, H1-3, H2AC21, H2AJ, H2BC5, H3-3B, H3C10, H3C14, H4C6, HAAO, HAGH, HAGHL, HAND1, HAND2, HAS3, HAUS4, HAUS8, HAX1, HBA1, HBQ1, HCRTR1, HDAC5, HDAC7, HDC, HDGFL2, HDLBP, HDX, HECTD3, HELT, HEPACAM, HEPH, HEXD, HHATL, HIGD1B, HINT2, HIP1, HIRIP3, HK3, HLA-DMA, HLA-DQA1, HMBS, HMCES, HMG20B, HMGA1, HNF1B, HNRNPA1, HOXA6, HOXB1, HOXC6, HP, HPD, HPX, HRC, HSBP1, HSD17B10, HSD17B8, HSF4, HSH2D, HSP90AB1, HSP90B1, HSPB1, HTR1A, HTR4, HTRA3, HUS1, HYAL2, HYAL4, ICAM1, ICOSLG, ID1, IDH2, IDH3G, IER3, IER5L, IFI44L, IFI6, IFITM3, IGF2BP1, IGFBP2, IGFBP5, IGLL5, IGSF21, IGSF8, IKBKE, IL15RA, IL16, IL22RA1, IL23A, IL25, IL2RB, IL36RN, IL38, ILK, ILKAP, IMPA2, INF2, ING1, ING3, INHBA, INKA1, INO80, INPP1, INPPL1, INSYN1, INTS10, INTS11, INTS3, IP6K1, IP6K2, IPO4, IQCF2, IQCF6, IRF1, IRS1, ISG15, ISY1-RAB43, ITFG2, ITGA2, ITGA2B, ITGA3, ITGAD, ITGB2, ITGB7, ITIH1, ITLN2, ITPKB, ITPRIP, IYD, JAML, KANSL1L, KANSL3, KAT6B, KAT8, KATNB1, KAZN, KCNA5, KCNB2, KCND3, KCNF1, KCNIP1, KCNIP2, KCNJ1, KCNJ10, KCNJ12, KCNJ5, KCNK6, KCNN1, KCTD16, KCTD18, KCTD7, KDM5C, KHK, KHNYN, KIAA0319L, KIAA0753, KIAA0930, KIF15, KIF1C, KIFC1, KIR3DL1, KLC1, KLC4, KLF13, KLF2, KLHDC8B, KLHL21, KLHL25, KLHL42, KLHL6, KLK5, KLK8, KRABD2, KRT13, KRT17, KRT18, KRT19, KRT31, KRT32, KRT37, KRT7, KRT72, KRT80, KRT82, KRT83, KRT86, KRTAP10-3, KRTAP10-7, KRTAP26-1, KRTAP27-1, KRTDAP, KYAT1, L1CAM, LAMA4, LARP6, LBR, LCMT1, LCN2, LCP1, LDB1, LEFTY2, LENEP, LGALS2, LGALS3BP, LGALS4, LGALS7B, LGALS8, LGALS9, LGI4, LHB, LHFPL5, LHPP, LHX4, LILRA5, LILRB5, LIM2, LIMD2, LIMK2, LIMS2, LIN37, LINGO2, LIX1, LLGL1, LMAN2L, LMBR1L, LMLN, LOC100653049, LONP1, LPAR3, LPCAT3, LPIN1, LPL, LPXN, LRCH3, LRFN3, LRP1, LRRC23, LRRC36, LRRC45, LRRC46, LRRC47, LRRC8A, LSP1, LSS, LST1, LTB, LTB4R, LY6G6C, LY6G6D, LY6H, LYNX1, LYPD4, LYPD5, LYPLA2, LYRM4, LYZL1, MAB21L2, MACC1, MAD2L2, MADCAM1, MAF1, MAGED4B, MAN2C1, MANEAL, MAP2K2, MAP2K3, MAP3K14, MAP3K4, MAP3K6, MAP4, MAPK1, MAPK11, MAPK13, MAPK8IP2, MAPKAP1, MARK2, MAST1, MAST4, MATCAP1, MAX, MB, MBP, MCAT, MCM2, MCM3, MCOLN3, MCRS1, MCTS1, MDFI, MDK, MDM2, MEAF6, MECR, MED10, MED11, MED24, MEF2D, MEGF8, MEGF9, MEIS3, MEN1, METTL13, METTL25B, METTL26, METTL27, MFGE8, MFHAS1, MFSD11, MFSD12, MGAT4B, MGAT5, MGAT5B, MGST3, MICAL1, MICAL2, MICALL1, MICOS13, MIGA2, MISP, MITD1, MKRN1, MKRN2, MLF2, MMAB, MMP11, MMP15, MMP23B, MOB3A, MON1A, MORN3, MORN5, MOSPD3, MOV10, MPL, MPP3, MPRIP, MRGBP, MRGPRF, MRI1, MROH5, MROH7, MRPL11, MRPL12, MRPL15, MRPL22, MRPL27, MRPL28, MRPL37, MRPL38, MRPL39, MRPL41, MRPL54, MRPL55, MRPS5, MSTO1, MT1E, MTCP1, MTERF2, MTG1, MTHFR, MTMR3, MTNAP1, MTNR1A, MTOR, MTRES1, MTUS2, MUC12, MUSTN1, MVB12B, MVD, MX1, MX2, MXD3, MXRA7, MYBBP1A, MYBL2, MYBPC2, MYBPH, MYF6, MYH7, MYH9, MYL3, MYL4, MYL6B, MYL7, MYL9, MYO10, MYO18B, MYO1C, MYO1E, MYO1G, MYOC, MYOM1, MZB1, NAA38, NAALADL1, NAPA, NAV2, NAV3, NBAS, NBEAL2, NCBP3, NCF1, NCF4, NCK2, NCMAP, NCOA3, NCR3, NDST1, NDST3, NDUFA10, NDUFA11, NDUFA13, NDUFA3, NDUFA7, NDUFA8, NDUFA9, NDUFB11, NDUFB7, NDUFS7, NEB, NEDD8, NELFB, NEURL1, NEURL4, NF2, NFE2, NFE2L1, NFIX, NHP2, NIBAN1, NIBAN2, NINJ2, NKG7, NLE1, NLGN3, NME3, NME6, NMRK2, NOB1, NOC2L, NONO, NOP14, NOP2, NOP56, NOS1AP, NOTCH1, NPFF, NPM2, NPR2, NR1H2, NR1I3, NR2F6, NRAP, NSMCE3, NSUN7, NT5C, NT5DC2, NTAN1, NTMT2, NTSR2, NUCB1, NUDC, NUDT14, NUDT16L1, NUDT22, NUFIP2, NUMA1, NUMBL, NUP188, NXPH3, NXT1, OAZ3, OCEL1, ODAD3, ODF2, OGFOD2, OGFR, OLFM1, ONECUT1, OPN1LW, OPN1SW, OPRL1, OR1M1, OR2A5, OR2AT4, OR4X2, OR51G2, OR52N2, ORM1, OTOS, OXT, P2RX1, P2RX4, P3H3, PABPC1L2B, PACRG, PACS1, PACSIN3, PADI3, PAEP, PAIP2B, PAK1IP1, PAK5, PALM2AKAP2, PAM16, PANK4, PARD6A, PARS2, PATE1, PC, PCBP3, PCED1A, PCGF1, PCOLCE, PCSK1N, PCYOX1L, PCYT1A, PDAP1, PDCD11, PDE1A, PDE4C, PDE6H, PDE9A, PDF, PDGFC, PDGFRB, PDIA3, PDLIM7, PDXK, PDZK1IP1, PEBP4, PER1, PET100, PEX11A, PFAS, PFDN5, PFDN6, PFKP, PFN3, PGA3, PGA4, PGA5, PGBD5, PGC, PGD, PGF, PGLYRP1, PGLYRP3, PGS1, PHACTR2, PHEX, PHF19, PHLDB3, PHYHD1, PICK1, PIDD1, PIEZO1, PIGL, PIK3R2, PIK3R6, PIN1, PINLYP, PIP4K2B, PKIG, PKN1, PLA2G2A, PLA2G2D, PLA2G4D, PLA2G4E, PLAUR, PLBD2, PLCB3, PLCD1, PLCL1, PLD1, PLD3, PLEC, PLEKHA8, PLEKHD1, PLEKHH1, PLEKHH3, PLIN3, PLOD3, PLPP2, PLPP4, PLVAP, PLXNB1, PMEL, PML, PMM2, POC1A, PODN, PODNL1, POLA2, POLB, POLD2, POLR1B, POLR1C, POLR2F, POP5, POP7, POR, POU2F1, POU3F2, POU4F3, POU6F1, PPIA, PPM1G, PPOX, PPP1R12C, PPP1R14B, PPP1R14D, PPP1R27, PPP1R7, PPP2R1A, PPY, PRAF2, PRCP, PRDX1, PRDX5, PRELID1, PRELP, PREX1, PRG3, PRKAA2, PRKCA, PRKCG, PRKCSH, PRKCZ, PRKRIP1, PRMT8, PRODH2, PRORP, PRPF3, PRPF40B, PRPF6, PRPF8, PRR14, PRR7, PRRC2A, PRRC2B, PSENEN, PSMB2, PSMC1, PSMC3, PSMC4, PSMC5, PSMD11, PSMD2, PSME1, PSMF1, PSTPIP1, PTCHD4, PTGS1, PTOV1, PTPN6, PTPRCAP, PTPRM, PUF60, PWP2, PXDC1, PXMP4, PYCR3, PYGM, RAB11B, RAB11FIP3, RAB15, RAB25, RAB37, RAB38, RAB5C, RAC1, RAD50, RAD54L2, RALBP1, RALY, RAMP3, RANGAP1, RAPGEF1, RAPGEF3, RARA, RASA4, RASEF, RASGRF1, RASSF7, RBM14, RBM6, RBMS2, RBP1, RBP2, RBP5, RCC1L, RCE1, RCVRN, RDX, REEP2, REEP4, REN, RER1, RESP18, RETN, RETREG2, REXO1, REXO2, RFXANK, RHBDF1, RHBDF2, RHOD, RHPN1, RIC8A, RIMS1, RIMS4, RNASE2, RNASEH2A, RNASEH2C, RNF121, RNF135, RNF167, RNF183, RNF215, RNF220, RNF25, RNF26, RNF5, RPH3AL, RPL10, RPL13, RPL13A, RPL22L1, RPL29, RPL30, RPLP0, RPLP1, RPP40, RPS11, RPS18, RPS19BP1, RPS26, RPS28, RPS29, RPS8, RPS9, RRBP1, RS1, RSPH10B, RSPH14, RSPH6A, RSPH9, RTKN, RTL8C, RTN2, RUVBL1, RUVBL2, RXFP1, S100A1, S100A12, S100A3, S100A4, S100A5, S100A7, S100A8, SAA1, SAMD14, SAMM50, SAPCD1, SAXO4, SBNO2, SBSN, SCAMP1, SCAMP4, SCAP, SCGB3A2, SCN2B, SCNM1, SCO2, SCRN1, SDC3, SDF2, SDHA, SDHB, SEBOX, SEC13, SEC61A1, SEMA4B, SERAC1, SERHL2, SERPINA1, SERPINA12, SERPINA3, SERPINF2, SERPINH1, SETDB1, SETMAR, SFRP1, SFSWAP, SFTPB, SGCA, SH2D1B, SH2D5, SH3GLB2, SHB, SHC1, SHC3, SHISA3, SHISA4, SIL1, SIPA1, SIVA1, SKIC3, SLA2, SLC12A4, SLC13A5, SLC16A13, SLC16A5, SLC16A6, SLC17A8, SLC19A3, SLC1A2, SLC1A6, SLC22A16, SLC24A2, SLC24A4, SLC25A14, SLC25A19, SLC25A2, SLC25A22, SLC25A29, SLC25A34, SLC25A41, SLC27A3, SLC27A4, SLC27A5, SLC30A3, SLC34A2, SLC35B3, SLC35E4, SLC35G3, SLC36A1, SLC36A4, SLC38A12, SLC38A6, SLC3A2, SLC4A2, SLC6A13, SLC6A17, SLC6A8, SLC7A1, SLC9A1, SLURP1, SMAD3, SMARCD1, SMC1B, SMDT1, SMG5, SMG7, SMG9, SMIM12, SMOX, SMPD3, SMPDL3A, SMYD1, SNAPC2, SNCG, SNN, SNRNP25, SNRNP35, SNRPB, SNRPD2, SNU13, SNX1, SNX16, SNX19, SNX21, SNX33, SNX8, SOBP, SOCS3, SOCS7, SORBS1, SORT1, SOX10, SOX14, SPACDR, SPAG5, SPAG7, SPATA20, SPATA22, SPATA3, SPECC1, SPHK1, SPI1, SPINDOC, SPINK4, SPINK7, SPINT2, SPMAP2, SPMIP6, SPNS1, SPP2, SPSB1, SPTLC3, SPX, SRA1, SRC, SRI, SRM, SRPK3, SRPRA, SRRM4, SRSF9, SSH3, SSTR2, SSTR5, ST3GAL1, ST3GAL2, ST3GAL3, ST3GAL4, ST6GAL1, ST8SIA3, STAB2, STAM2, STAR, STARD9, STAT5A, STK10, STK11, STK24, STK32B, STMN4, STPG1, STUB1, STX4, STXBP1, STXBP2, STYXL1, SUFU, SULT2B1, SUMF1, SUPT5H, SUPT6H, SUSD3, SWI5, SWSAP1, SYCE3, SYN3, SYT12, TADA3, TAF4B, TANGO2, TANGO6, TARBP2, TARP, TBC1D13, TBC1D21, TBCB, TBX4, TBXT, TCAF1, TCEA2, TCF21, TCF25, TCF7, TCF7L1, TCIRG1, TCN1, TCN2, TDRKH, TDRP, TEAD4, TECPR1, TECR, TEKT2, TEKT3, TEKT5, TEN1, TESK1, TESPA1, TEX12, TEX261, TFAP2D, TFAP4, TFF1, TFF2, TFIP11, TFPI, TG, TGM3, TGM6, THADA, THEM4, THEM5, THOC5, THOP1, THPO, THYN1, TIMM17A, TIMM21, TIMM50, TINAGL1, TK1, TKFC, TLCD1, TLCD3A, TLN2, TLR4, TLR9, TLX2, TM7SF2, TM9SF4, TMC4, TMC6, TMC8, TMCO4, TMED1, TMEM106A, TMEM11, TMEM114, TMEM119, TMEM120A, TMEM132A, TMEM160, TMEM176A, TMEM176B, TMEM184B, TMEM205, TMEM208, TMEM219, TMEM225B, TMEM229A, TMEM234, TMEM258, TMEM40, TMEM86B, TMEM88, TMEM89, TMEM8B, TMEM9, TMOD4, TMPRSS2, TMUB1, TNFAIP2, TNIP1, TNNC1, TNNI2, TNNI3, TNNT1, TNXB, TOM1, TOMM40, TPGS1, TPM2, TPPP, TPPP2, TPPP3, TPSB2, TPX2, TRAF3IP3, TRAF7, TRAM2, TRAP1, TRIM11, TRIM28, TRIM3, TRIM56, TRIO, TRIR, TRMT2A, TRPC7, TRPV2, TRRAP, TSACC, TSC2, TSC22D4, TSEN34, TSEN54, TSGA13, TSPAN33, TSR3, TSSK4, TTC13, TTC3, TTC9, TTI1, TTLL9, TTR, TUBA8, TUBB3, TUBB4B, TUBG1, TUBGCP2, TUFM, TULP3, TWIST2, TXLNA, TXNL4A, TYW2, UACA, UBA52, UBA7, UBALD2, UBAP2L, UBE2Q1, UBE2T, UBE3B, UBL4A, UBL5, UBL7, UBN1, UBTD1, UBTF, UFSP1, UGT2A1, ULK1, UNC119, UNC93B1, UPB1, UPK1A, UPK3A, UQCR11, UQCRC1, URB2, USE1, USHBP1, USP11, USP12, USP2, USP31, USP40, USP5, USP54, UTF1, UTP14A, UXT, VAMP8, VAPB, VARS2, VASH1, VEGFA, VEGFB, VGLL2, VPREB3, VPS11, VPS16, VPS51, VPS52, VPS8, VSIG2, VSIG4, VSIR, VTN, VWA1, VWC2L, VWF, WBP2, WDFY1, WDR18, WDR27, WDR38, WDR46, WDR7, WDR77, WDR83, WDR83OS, WFDC2, WFDC3, WFIKKN1, WFIKKN2, WIPI2, WNT11, WRAP73, WSCD1, WSCD2, WTIP, XAB2, XCL1, XCR1, XPC, YBEY, YDJC, YIPF1, YOD1, YPEL2, YWHAE, ZAR1L, ZBED4, ZBTB32, ZBTB40, ZBTB45, ZC2HC1B, ZCWPW1, ZDHHC15, ZDHHC21, ZFAND2B, ZFP36L1, ZFTRAF1, ZFYVE1, ZFYVE19, ZHX2, ZMIZ1, ZNF133, ZNF142, ZNF18, ZNF202, ZNF311, ZNF335, ZNF395, ZNF436, ZNF474, ZNF511, ZNF512B, ZNF598, ZNF607, ZNF622, ZNF653, ZNF665, ZNF692, ZNF697, ZNF771, ZNF850, ZNF865, ZNHIT1, ZNHIT3, ZPLD1, ZPR1, ZSWIM8, ZYX
